Paper: PMC11292370
Source: Rummagene, which extracts columns of genes from supplementary tables. Genes are given as human symbols even where the study used another organism, and not in the table's order.

Column: mmc1.pdf-1-Upstream_Regulator; mmc5.pdf-25-Upstream_Regulator
Genes (11): CREB1, EGF, IL17A, IL1A, IL6, KLF6, MYD88, NUPR1, OSM, STAT3, TNF
